Paper: PMC3648506
Gene lists read by software from the paper's tables and supplementary files (Rummagene). Names were converted to human gene symbols, whatever the organism studied; row order is not kept.

Column: pone.0063327.pdf-1-Specimen_ID
Genes (14): PSMD1 RPS13 RPS15 RPS16 RPS17 RPS18 RPS19 RPS20 RPS21 RPS23 RPS24 RPS25 RPS26 RPS5
